Paper: PMC4293344
Gene lists read by software from the paper's tables and supplementary files (Rummagene). Names were converted to human gene symbols, whatever the organism studied; row order is not kept.

Column: v1.xml-Table_2-Gene
Genes (6): ABCC5 ADIPOQ AHSG C3orf70 HTR3D ST6GAL1

Column: v1.xml-Table_4-Gene
Genes (17): ADIPOQ ATXN7 CX3CR1 ECE2 EPHA3 FRMD4B HRG LAMB2 LYZL4 NAALADL2 NCEH1 NLGN1 PHC3 SERPINI1 ST6GAL1 TIMMDC1 TNIK
